Gene lists read by software from the paper's tables and supplementary files (Rummagene). Names were converted to human gene symbols, whatever the organism studied; row order is not kept.

Genes (7): NOX1, GAPDH, NOX5, MMP9, CYBB, MMP2, NOX4
Column: FEBS-286-459.nxml--Unnamed_0
Caption: extracted from cultured cells and tissues, reverse‐transcribed into cDNA, and analyzed as previously described 4**2**  PCR primersHumanHIC‐5MMP9MMP2NOX4NOX1NOX2NOX5GAPDH18S rRNAMouse

Paper: PMC7379617
